Gene lists read by software from the paper's tables and supplementary files (Rummagene). Names were converted to human gene symbols, whatever the organism studied; row order is not kept.

Genes (11): CLU, IGF1, GAPDH, COL1A1, SPP1, FN1, MMP13, TIMP1, BGN, SDC1, COL5A1
Column: BMRI2020-2379280.nxml--Gene
Caption: Biosystems, Foster City, CA, USA. These primers were designed with primer premier 6.0 software (**Table 1**)  The primers of the top 10 hub genesFN1COL1A1IGF1SPP1TIMP1BGNCOL5A1MMP13CLUSDC1GAPDH

Paper: PMC7428874
